Paper: PMC8096714
Gene lists read by software from the paper's tables and supplementary files (Rummagene). Names were converted to human gene symbols, whatever the organism studied; row order is not kept.

Column: v1.xml-Table_1-Gene_Name
Genes (6): GDF2, BGLAP, SPP1, GAPDH, BMP2, BMP6
